Source: Rummagene, which extracts columns of genes from supplementary tables. Genes are given as human symbols even where the study used another organism, and not in the table's order.

Genes (32): KIR3DL2 CTLA4 IL17A IL10 LAG3 STAT4 CCR7 VSIG4 CCR8 HLA-DRA CD68 CD2 KIR2DS4 KIR2DL4 CD8B MS4A4A IL13 HLA-DPA1 STAT6 HLA-DQB1 STAT5B STAT1 KIR3DL1 STAT5A KIR2DL3 CD3E GZMB IL21 CD79A KIR3DL3 IRF5 STIM1
Column: medi-101-e31096.nxml--Description
Caption: expression showed a negative correlation with immune infiltrates levels of B cells (Cor = −0.**1**)  Correlation analysis between CXCL2 and gene biomarkers of immune cells in STAD (TIMER)CD8+ T cellCD8BT cell (general)CD3ECD2B cellCD79AMonocyteCD115(CSF1R)TAMCD68IL10M1 MacrophageIRF5COX2(PTGS2)M2 MacrophageVSIG4MS4A4ANeutrophilsCD11b (ITGAM)CCR7Natural killer cellKIR2DL3KIR2DL4KIR3DL1KIR3DL2KIR3DL3KIR2DS4Dendritic cellHLA-DQB1HLA-DRAHLA-DPA1BDCA-1(CD1C)BDCA-4(NRP1)CD11c (ITGAX)Th1STAT4STAT1IFN-g (IFNG)TNF-a (TNF)Th2STAT6STAT5AIL13TfhIL21Th17IL17ATregCCR8STAT5BTGFb (TGFB1)T cell exhaustionCTLA4LAG3TIM-3 (HAVCR2)GZMB

Paper: PMC9592451
